Source: Rummagene, which extracts columns of genes from supplementary tables. Genes are given as human symbols even where the study used another organism, and not in the table's order.

Genes (7): BAD BAK1 BAX BCL2 BCL2L11 BCL2L2 BID
Column: AH2012-524308.nxml--Unnamed_0
Caption: overexpression [9]. The better studied members of BCL2 gene family are further presented in **Table 2**  This table summarizes the properties of the most well-studied members of BCL2 familyBCL2(ii) Nuclear envelope(iii) Membrane of the endoplastic reticulum (ER)BCL-XLBCL-WMCL-1BAXBAKBIDBIMBAD

Paper: PMC3173728
